Paper: PMC9009696
Source: Rummagene, which extracts columns of genes from supplementary tables. Genes are given as human symbols even where the study used another organism, and not in the table's order.

Column: pone.0259757.s002.xlsx-S2_Table-Unnamed_1
Caption: Among the 54 bioactives, 34 were predicted to modulate 220 protein targets by BindingDB (**S2 Table**)  Probable protein targets of selected phycompounds.(XLSX)  Click here for additional data file
Genes (205): ABCB1, ABCB5, ABCC1, ABCG2, ACHE, ACP1, ADORA1, ADORA2A, ADORA2B, ADORA3, ADRA1A, ADRA1B, ADRA1D, ADRA2A, ADRA2B, ADRB2, AHR, AKR1B1, AKR1B10, AKR1C3, AKT1, ALDH2, ALK, ALOX12, ALOX15, ALOX5, ALPI, ALPL, AMY2A, APP, AR, ARG1, AURKB, AXL, BACE1, BCHE, CA1, CA12, CA14, CA2, CA4, CA6, CA7, CA9, CACNA2D1, CBR1, CDK1, CDK2, CDK5, CDK6, CES1, CFTR, CHRM5, CISD1, CNR1, CSNK2A1, CYP11A1, CYP17A1, CYP19A1, CYP1A1, CYP2C9, CYP3A4, CYP51A1, CYSLTR2, DAO, DHCR7, DNMT1, DNPEP, DRD1, DRD2, DRD3, DRD5, DUSP1, DYRK1A, EDNRA, EGFR, ELANE, ELAVL3, ESR1, F10, F7, FAAH, FABP1, FABP2, FABP3, FABP4, FABP5, FASN, FFAR1, FFAR4, FGFR1, FLT3, FUT7, G6PD, GAA, GABRA1, GABRA2, GABRA3, GABRA5, GLO1, GPR35, GRIA1, GRIA2, GRIA3, GRIA4, GRIK1, GRIK2, GRIK4, GRIK5, GRIN2D, GRM1, GRM2, GRM3, GRM5, GRM8, GSK3B, HGF, HMGCR, HSD11B1, HSD11B2, HSD17B1, HSD17B2, HSP90AA1, HSPA1A, HTR1A, IGF1R, IL2RA, INHA, INSR, KDR, KIT, LCK, LSS, MAOA, MAOB, MMP1, MMP12, MMP8, NEU1, NOS3, NOX4, NR0B1, NR1H3, NR1I2, NR1I3, NTRK2, NUAK1, OPRD1, OPRM1, OSBP2, PDE1A, PDE3A, PDE3B, PDE4A, PDE5A, PGD, PGF, PIK3CG, PIM1, PKIA, PLA2G10, PLA2G2A, PLA2G5, POLH, POLI, PPARG, PRKCA, PSIP1, PTAFR, PTGS1, PTPN1, PTPN2, PTPN7, RORC, RPS6KA3, SCD5, SERPINE1, SHBG, SI, SIGMAR1, SLC1A1, SLC22A6, SLC6A3, SLCO1A2, SLCO1B1, SLCO1B3, SLCO2B1, SMAD3, SQLE, SRC, SRD5A1, SREBF2, STAT1, SYN1, TERT, TNF, TNKS, TNKS2, TOP1, TRPV1, TTR, TYR, VDR, VEGFA, XDH
